Paper: PMC6390343
Source: Rummagene, which extracts columns of genes from supplementary tables. Genes are given as human symbols even where the study used another organism, and not in the table's order.

Column: 12014_2019_Article_9229.nxml--Unnamed_2
Caption: in the crude CSF and the depleted CSF. Results can be seen in Table **1**  The efficiency of depletion of the most abundant 14 plasma proteins by the MARS 14 immunodepletion and ProteoMinerALBAPOA1APOA2IGHA1A2MORM1SERPINA1IGHG1TFHPC3TTRFGBFGAFGGIGHM
Genes (13): ORM1 APOA2 C3 APOA1 FGA FGB TF ALB SERPINA1 HP A2M FGG TTR
